Paper: PMC4275962
Source: Rummagene, which extracts columns of genes from supplementary tables. Genes are given as human symbols even where the study used another organism, and not in the table's order.

Column: 12863_2014_130_MOESM1_ESM.pdf-0-Gene
Genes (14): PAX7, PON2, LACC1, TLN2, TAP2, DHDDS, GNG2, VARS2, ALS2CL, HLA-DRB1, RMDN2, CEP128, RIPK2, NLGN1

Column: 12863_2014_130_MOESM1_ESM.pdf-1-TMIE
Genes (20): NLGN1, CEP128, TAP2, THSD7B, TRIM31, PSORS1C1, TMEM225, ADA, CWF19L2, PAX7, SLC41A2, PHACTR3, DECR1, GABRG3, RMDN2, VARS2, SMC6, SLC2A13, FMN2, CCDC122

Column: 12863_2014_Article_130.pdf-4-Gene; 12863_2014_Article_130.nxml--Unnamed_3
Caption: optimal model determined by 10-fold cross-validation. The LASSO selected 100 SNPs, which only included **2**  Information of 24 common SNPs selected by both iBVS and LassoHLA-DR–DQFAM82A1GNG2VARS2C13orf31PON2RIPK2TLN2LOC100294145SLC2A13PHACTR3TMEM225CCDC122ADAGABRG3THSD7BTAP2DECR1TRIM31CEP128
Genes (18): RIPK2, LACC1, CCDC122, TMEM225, CEP128, ADA, THSD7B, PON2, TAP2, RMDN2, TRIM31, DECR1, PHACTR3, TLN2, VARS2, SLC2A13, GABRG3, GNG2
